Source: Rummagene, which extracts columns of genes from supplementary tables. Genes are given as human symbols even where the study used another organism, and not in the table's order.

Genes (1732): ANKRD55, GNAQ, PLLP, C14orf132, ACOT7, PLAAT3, TRAPPC6A, ICAM3, OLFM4, SERPING1, IL2RG, DRAP1, ZBP1, POLR1E, CCL4L2, H2AC17, RNF213, MASTL, ZSCAN18, PLK4, KLHDC7B, IL25, ZUP1, BPI, ATG4A, SCAMP4, ENPP4, ARHGAP32, HVCN1, CERS6, PDCD1, AGAP3, CDC14A, ADCY3, NIP7, FOXD2, CTPS2, FXYD5, AURKB, NDC80, SAT1, ADGRG1, FBXO15, FBXL6, ICAM4, MMGT1, HEATR9, ATF7IP2, ZCCHC14, RAF1, SETBP1, LRRC8D, SPP1, TMEM244, APRT, SLC12A6, KIF21A, CCDC102A, DLGAP5, LEF1, S1PR4, ACTA2, MICAL2, PEX5, IRS2, UNC93B1, KLRD1, TMPRSS3, FBXO21, BLVRA, MTHFD1L, MEGF6, CXCR2, ARHGAP19, BPHL, KLRF1, MGAT3, TENT5A, CXCR5, TNNT3, ENTR1, PAQR4, BCL2, EMC7, ID3, MAD2L2, ANTXR2, SAP130, MSC, HOOK1, RNF44, IFNAR2, EMC9, AKR7A3, SKA2, SPAG9, H2BC12, GZMA, DBNDD1, RPS23, TMEM25, SRGAP2B, PLSCR1, CLNS1A, TAP2, RTCA, PDE1B, TESPA1, SLC7A6, FEN1, PPP1R2, NCKAP1L, SPPL2A, TRIM22, RBP7, IKBIP, VAMP5, TOP2A, NUP133, CASK, ZDHHC11, RAB5C, AMZ2, SLC51A, TOX2, NCKAP5L, DYNC2I2, CD19, FBLN5, SPON1, SLC26A8, SGO1, E2F7, LSS, HCST, PPARD, RMI2, DTL, TNFRSF13B, RPL5, NMT2, ZNF593, ZNF746, PDLIM1, IFI27L1, CLIC3, DHCR24, FAM168B, CXCL10, ABCF2, H3-3B, ANAPC16, ARHGEF10, ZNF395, MORC2, NUDT18, DGKA, SEH1L, SETMAR, ESPL1, LGALS2, SPSB1, RPL15, MFNG, ATP8A1, NME1, RSL1D1, TNFRSF10D, HLA-G, KBTBD2, ELOVL6, SUMF1, OAS2, DYNLL2, PDGFD, CXCR3, ZNF219, GGH, NTRK1, DUSP16, GSDMD, LMO4, TIMM10, ENTPD6, DHX58, TMEM18, STK39, CYC1, ALKBH7, APOL1, CD8B, EIF4G3, CEACAM6, ORC1, PDE7A, PDZD4, RPL38, ASB13, RASGRP4, TTC38, RAD51D, PIK3IP1, DENND5B, SLAMF7, UBE2E2, RPLP1, CYTH2, SULF2, ZFAND3, KLHL6, CAB39L, CACNA1I, SERGEF, DGKQ, TMEM71, ELK4, SLC27A3, EXOC3L1, ETFB, FCER2, TXNDC11, CDCA7, PACS1, TTC9, HSD17B4, LRPPRC, VIPR1, NAPA, CARD9, ICOS, GNGT2, IKZF3, CD38, CRIP2, RPL10A, MMP28, IGFLR1, GPR174, TOPORS, PSMA5, TMEM43, LARS1, PLEKHG4, PBXIP1, HDHD5, NFXL1, PARP15, ZNF467, CD248, CCNB2, CENPF, TBC1D5, PSMB2, EEIG1, E2F1, FRA10AC1, ZC2HC1A, UBQLNL, RAPGEF6, OAS3, AXIN2, LRRC26, ZFYVE26, ADGRL1, XPNPEP1, PTTG1, TPST2, AHNAK, MAD2L1BP, ABCA1, DDIT4L, IL11RA, FCGRT, OBSCN, RETREG1, C17orf67, LIPE, PSMB9, DNAJC7, TBC1D7, CMTM8, LAP3, RNF144A, DCTPP1, RECK, EIF3D, NOG, MYBPH, UCHL1, PRKDC, ZSWIM5, GPX4, CHST7, CD93, TSPAN17, MUC1, RPS14, KCTD9, COLQ, ZNF331, C12orf57, CASZ1, SLC22A17, KIF5C, GBP5, CLIC5, NUB1, SPECC1, EHBP1L1, TCEA3, SIN3B, PAK2, RAB38, ITM2A, DNAI3, EEF1B2, NMNAT3, PATJ, SNRPD3, WWP1, ARHGEF1, YPEL4, NPDC1, MFSD8, RPL27A, CHMP5, PARP3, CD1A, CMC1, CDKN3, IFITM3, TMEM44, SMAP2, PGLS, KIF20A, AP3M2, TMEM156, SMC4, KLF13, DYNLT2B, SATB1, SAMD9, ZBTB34, MTAP, YBX1, ZNF217, ANKDD1A, PRF1, MCM4, MAP3K4, MRPS34, RCAN2, PTPA, CEP63, NR2C2, FKBP1A, BRD8, BATF2, CDCA4, FAM241B, DNAJB1, C1QB, CYP2U1, SUSD1, TSHZ2, CCRL2, WDFY2, CLDND2, H4C14, NT5C3A, VCAM1, NOP53, SOX8, CXCR6, ASPHD2, POLR2F, PLEKHB1, TRPV2, ST13, PTAFR, CASP3, STING1, ZNF80, MMP8, CD2BP2, RHBDF2, MRPL10, TXK, NIPBL, CALR, WDR19, CSF2RB, TUBG1, GTSF1, JAML, OVGP1, RPS2, PFKP, GATA2, IMPDH2, LCN2, GLS, NME3, SLC31A1, PYHIN1, OGFRL1, GADD45B, SNAI3, ELAPOR1, RRP12, SLFN12, GPR42, EHD1, CERK, CORO6, TYMS, EIF3E, RTP4, MUL1, RCN3, ANK3, GCNT1, PPFIBP2, UQCRFS1, POFUT4, RUBCN, EEF1G, STOML2, ADGRE3, TMEM140, IMPDH1, SCML1, CBX7, SLC2A1, PARP12, PHF20, CAMK1D, SLC3A2, FOXK1, CYBRD1, BRD1, NDUFA9, TLE3, DOCK9, CBL, H2BC5, SSH2, IFI6, DDX60L, TTC21A, RTKN2, SERTAD2, ARF3, PTPN4, IL18R1, TOP1MT, SH2D1A, KISS1R, ELOC, IFI16, ZNF608, EPHB4, PLAC8, SNAPC3, TGM1, SASH3, CHMP6, DGCR2, LSP1, SNRNP35, MME, RPL32, WEE1, GPT2, GGT7, NLRP1, SERPINH1, RPS16, GPX6, CAPN3, PGGHG, MAST3, EPOP, NFIC, PSAT1, SUSD3, ATF7IP, CD28, PPP2R2D, PHB2, ATXN2, FAAH2, GINS2, PBX4, ACAT1, CMTM4, FGF9, SLC2A11, IRF4, TBL1X, NCOA5, IQCC, TRAF7, SIAH1, ABCC5, PSMB6, IQGAP1, DNAJB6, APOBEC3G, ECRG4, POGK, SP110, AP2A1, CDCA8, ZCCHC2, RELL1, RPL4, TAP1, ZWILCH, GCAT, RASSF4, RSAD2, RPL7, B3GALT2, ZFP36L2, BAIAP2, CTRL, GRK6, TIMELESS, MAP3K3, RFX1, RPL11, KCNMA1, FCHO1, AURKA, WARS1, APOBEC3D, DAPK1, EDAR, MBOAT1, PTOV1, SLAMF8, FBXL16, EIF3F, CYTH1, ELANE, MYADM, ZBTB32, TRIM69, HLA-B, PIP4K2C, RPS6KA5, CD46, CHI3L2, MAN2B1, MAP7D1, PPP2R2B, TRIM11, HOXB4, ZNF329, MAPK13, IFIT3, KLHDC8B, SRRD, VPS45, FUOM, SCAND1, PKIA, STAT1, VRK2, HERC5, SLFN5, ALDH3A2, EZR, CENPW, DUSP5, KLHDC4, SRBD1, RNF103, OXA1L, FANCI, RTL10, TMEM243, CAPN15, WNT7A, ILRUN, LY6E, DCLRE1A, WDFY1, SLC66A2, FBXW2, NAP1L3, UBA7, ADAP1, CDK20, RPS18, TRMT5, EBP, SH2B3, HFE, PAQR8, GFOD1, NAA10, KRT73, OIP5, FIBP, CHD6, USP18, RAI1, FCRL5, HMGN2, ETNK1, IL1RAP, CERS2, EIF3L, NR2F6, GAB3, SNAP47, JUN, CHLSN, RPRM, CNOT7, ALKBH6, ATP1B2, PRTN3, CXCR4, FLT3LG, HACD1, CDK19, IFNLR1, GLS2, EBI3, TNFRSF18, TGFBR2, EZH2, GALNT12, RPL13A, NDUFB1, TMEM204, FBL, RIGI, DUSP19, THNSL1, TTLL4, PRRT1, SNRPC, PPP1R16B, H1-2, LMBRD1, VPS33A, PLEK, ATF3, PAPSS2, DUSP2, HJURP, KIT, CIAO2B, SLC22A23, ARAP3, PARP14, CD81, TLE2, AAGAB, GMNN, CHEK1, ADIPOR2, SLC2A9, HOXC4, POLQ, PRAG1, ADGRG5, ATAD2, PDXK, HIC2, ZBTB16, GZMH, STMN1, C1orf115, CMPK2, MS4A14, SAP30, STMN3, POLR2C, AMD1, PHGDH, CYTH3, UNC119B, EIF1, MAN1C1, HENMT1, RBL2, ZNF609, SYT11, IFIT2, PRC1, GPC2, WDR86, CPA3, IL27, BAG3, RUNX2, RAB5B, CYTIP, SP100, HMGCS1, GAL3ST4, PPP1R13B, SLAMF6, IRF7, MPZL1, IDH2, MTMR10, TMEM63A, MYH9, RRP36, PLEKHG3, STOM, ATL1, CRYL1, MELK, MCM6, OAF, FOS, TOX, SAMD4A, GPHN, TRIM51, UPB1, GAB2, NDEL1, IL1RN, TRIM38, SYNE3, SCMH1, EIF3H, CNOT6, MCOLN2, RBCK1, SAMD1, RP9, SNPH, KIF2C, MRPS18A, PPP1R14B, MAL, SFT2D2, SERBP1, DHRS3, HLA-F, TDRD7, SPRY2, TCTN1, TRAPPC14, ILDR1, IL7R, CREBBP, SDK2, HERC1, BICD2, SF3B1, TIGIT, NDUFC1, MUS81, CCL28, RHOC, MGRN1, RPL37, SLC45A4, PSMB8, GPR84, SESN1, HABP4, ETV7, PRDX4, CAMK2N1, SAMD3, BRCA1, CPSF3, CCL3L1, DPEP2, DEPDC1B, PELI1, TOGARAM2, RPS4X, NAAA, VPS37D, HSF2, RAVER2, CYFIP1, LTA, HIVEP2, TNFSF10, GTPBP1, PRSS23, PATL2, KLHL34, IGF2R, CDK5R1, MBTPS1, SLC38A11, CCDC106, GRPEL2, PLEKHG2, SLC61A1, FAM171A1, SMUG1, NEXN, NOTCH1, SPATS2L, NOA1, MRPL22, MPEG1, MED27, RPL30, CCNJL, CMC2, VCAN, TOMM40L, NAT14, CYB561D1, SELENOM, TACC3, RBM4B, MYC, RALGDS, MED25, CCL4L1, RRM2, SLFN13, MCM2, REC8, MCRIP2, TKT, CPVL, PLXNA1, NAP1L1, NDUFA7, NFKBIB, CTDSP2, NOSIP, TNFRSF9, SEC14L1, TNIP3, RIPOR1, ANKUB1, WDR45B, ASNSD1, DENND1B, GTPBP2, BTG2, XKR8, C8G, POP4, TOR1B, UBE4B, XKRX, SYPL1, STAT5B, FCRL3, KAT8, COQ5, HIPK3, MSL1, CLMB, SCO2, SMOC1, DEFB1, TRAFD1, POMP, NHSL2, HES4, ANKRD22, SPINK2, SLC25A20, BPNT1, FRY, ZNF419, ROMO1, VASH1, C1orf122, KRT18, FICD, SCARB2, CEP15, HPCAL4, ARHGEF3, DCPS, TK1, LDOC1, SELENOS, PISD, RAB3GAP1, H4C8, VPS37C, NSF, ACSL5, PCNA, PLK1, HSD3B7, PIGM, ZYG11B, GRAMD1B, SLC16A10, GPKOW, BEX5, NAA60, RYR1, CENPM, FDFT1, PPTC7, NELL2, UBR3, LGTN, ADRB2, EPHX2, TPM2, CCL2, CLEC10A, CD70, CNTNAP3B, KDM6B, LILRA1, BTG3, IFI35, TAF4, XRN1, IFI44, JUNB, KLHL29, NDRG2, TBC1D14, SSBP2, SORL1, SNURF, CD40LG, NDFIP1, GFI1, LDLRAP1, DDIT4, PHF13, LAG3, MAP2K4, IFIT5, CD8A, INTS12, KRT72, TMEM150A, ACER3, TGM3, SLC46A2, ARL5B, CLIP3, LST1, EGLN2, PI16, EGLN1, RPLP0, IFI44L, CUL1, ZNF337, JAM3, PRMT2, GBP3, AK5, GPR137B, CCL3L3, ACTN1, MID1IP1, RPSA, KCTD14, BUD31, CCNB1, LAMP3, RPS29, CD84, ETFA, TRIM23, NACA, TPX2, ABTB3, INTS7, RAB11FIP1, BCL9, GCH1, YARS1, LGALS3BP, MS4A1, ADAR, ESD, MFGE8, NBPF14, MICB, PHACTR2, TTC3, ARAP1, CENPL, RBBP8, KDM5D, SREBF1, MT1A, FCRLB, EIF4B, STOML1, RASSF1, PCSK5, RAB33A, CFB, ADPRS, APOL2, MSMO1, MTMR11, LRRN3, SLC7A7, PCK2, C1orf216, SECISBP2, CTSC, BEX4, TRIM56, TROAP, TCN2, PIK3CD, IFFO2, ARAP2, SNX1, C18orf54, RASGRP3, JADE1, SVIL, ZMAT5, TRIM27, KIR2DL4, FBXO6, DCAF15, GCNT2, GLCE, SAFB2, WSB1, PIF1, IRF9, SPC24, HROB, TGIF1, DSC1, NHLRC2, TNFRSF25, EPHB6, CCR1, UBE2T, APOBEC3H, BUB1, CCR2, ACVR2A, SOCS1, CEP78, KIFC1, BACH2, FLII, NTNG2, RABEPK, PKMYT1, OAS1, CDC25A, ANXA11, OTOF, SIRT4, RPS3A, P2RY6, SP140, CKS2, NCOA7, GSTM3, RPL9, OTULIN, SBK1, HDAC7, VIT, KDM5B, TRIM28, CTSS, TOMM20, ABLIM1, ASB2, LDHB, PID1, MRPL28, GLIPR1, HNRNPLL, GBP2, CD4, TCEAL4, HGD, TAGAP, GPSM1, SLC1A4, TNFSF8, BEX2, STARD10, XPC, REPIN1, EXD2, RGL1, MYL6B, ACTMAP, CTNS, KDSR, VEGFB, CYB561D2, RAD54L, PRKCA, DDA1, BST2, TSC22D3, BORA, KLRG1, RCAN3, C2orf15, NCAPG, HARBI1, RPS12, DENND11, ERGIC3, SHFL, CCNF, CAMSAP2, CCR7, VIM, DHX32, DELE1, LSM4, FOXP1, CCNE1, ARPC5L, PHF3, PARPBP, NRG1, FAM184A, NR3C2, YIF1A, FCER1A, TRABD2A, CDC45, DCANP1, C21orf91, TNFRSF10B, TRIM6, TBC1D4, YPEL2, TCF20, LRSAM1, ZNFX1, IL23A, SLC45A3, LAMC3, RAB8A, ARRB1, CCR4, CHKB, SPCS2, STAT2, CDKN1A, IL2RA, ZNF684, VSIG1, INF2, CNTNAP2, RPL22, DMWD, FAN1, TXNDC12, ZDHHC7, CDK12, CCL3, MND1, CENPE, TCF7, ABI3, GZMM, RPL35A, SMC2, RACGAP1, RBMX, SDF2L1, ANKFY1, STIL, LPAR2, ZDHHC19, RBM4, MRPL45, TPPP3, RPL19, GNG10, UHRF1, HNRNPDL, IFNG, DHRS9, EML2, ROBO3, CTSL, ERF, GBP6, SMAGP, SIN3A, RASSF2, RPS4Y2, RPL13, LYAR, PLXDC1, GPR183, KIAA1958, TPR, CRK, CD80, CDC7, STIMATE, GNA11, GTPBP3, SLC22A5, CAPN5, SLC10A3, SLC25A6, PLEKHF1, NT5C, SCD, SLC25A4, DIABLO, ID2, ARSD, MAGEE1, PCCB, PPM1F, JSRP1, MVB12A, MPHOSPH9, MGME1, STN1, TNFAIP6, CYLD, MYG1, IFI27, RPL7A, SLC27A2, H4C12, EPB41, IFITM1, MOB3C, GALM, TRAPPC10, CRTAP, RNF216, SP1, TJP3, CD160, ARSG, MVB12B, CRACR2B, SNTB1, RPL23A, PCBP2, VENTX, PUM2, CDT1, POC1A, MBD6, RPS27A, HKDC1, OCM2, H2BC26, RAB29, ZFHX3, ANKRD39, MT1G, RPS13, ZSWIM1, FHIT, MS4A2, SLC25A35, SLC12A9, CMTM2, MFHAS1, CD3G, TARP, DPP4, AIM2, COX5A, DDHD1, ARK2C, TFPT, RABGAP1L, FABP5, ZNF581, HDC, AGK, ZNF213, POLE2, SAMD9L, GOLGA8B, EEF1A1, RPS6, GLMP, H2AX, GTF2E2, PARP9, SIX5, FMNL3, PECAM1, RPS25, MACIR, NLRC5, HELLS, CCT2, TNFSF13B, TGFBI, BTN3A1, DNAJC30, RORC, GOSR2, SERINC5, RPL14, KRABD3, PHF11, DYM, MAD2L1, SNX27, LRIG1, GBP1, KIF14, PARP10, TBXAS1, ANKLE2, PIP4P1, MTFR2, DMAC1, SGK3, RPL18A, TRIM26, KIF19, SESN2, TTK, SLC30A1, USP34, SGK1, PHF2, IMMP2L, PKP4, CDIP1, EEF2, C17orf58, ATP2B1, EXOSC4, PLIN2, GSTO1, DCAF10, COMMD1, HERC6, AMDHD2, KBTBD11, CNTNAP1, CFAP410, ADA, PTGDS, ZFP42, CAMTA1, FAM8A1, ATP1A1, SUN1, PLXNB2, CHST12, BARD1, IFIT1, PPP2R5C, SLC35B1, RBM43, TRAPPC2L, CD33, MIEN1, CCND3, LDLR, CCT6A, SORBS3, C2, SIGLEC6, APOBEC3F, CDC50B, KLRB1, BTNL8, ITGAD, PASK, FAM174A, NDUFB10, SCAP, STAT6, EOMES, RAD51AP1, ITGA6, WDR73, RFLNB, CASP7, PHF10, RPS8, GZMK, DENND5A, KIAA1671, ZNF540, DNASE2, LYRM7, PDE3B, AKR7A2, PLAAT4, DDX52, NUSAP1, ARL6IP1, DENND1C, CCL5, ALKBH2, TFRC, PML, TRIP13, TRIM14, FBXO5, FRMPD3, INPP5A, AFAP1, SH3YL1, APBA2, PSME2, MX2, DSTYK, ANO9, TERF1, LETMD1, PPP4R3A, ENKD1, RPS3, BAK1, LRRC8A, SIL1, CAMK2G, SPG11, ACO1, RNF157, STAMBPL1, MB21D2, MOV10, MAP4K4, UBE2L6, BATF, CPEB3, RTN1, CCNY, RPS5, SLC12A8, EFHC2, AVIL, BRD4, TRIM21, MARCKSL1, AKR1C3, RNASE2, RFC4, RNASE6, CCNA2, KLHL21, NDE1, PSMC3, PRPF8, PSME1, JAKMIP2, PALS1, ZCWPW1, ATP8B2, SALL2, ISG20, OAZ2, RPL39L, ABHD17C, TBC1D10A, WIPI1, DDX60, APEX1, CBLB, HNRNPH2, ARHGAP23, GABBR1, MDK, EPHA4, TMED1, CTSG, SLC19A1, ISG15, ZNF821, ZDHHC18, PRRC2A, SPIN3, MT1E, ALDOC, SMIM43, COXFA4L3, HAPLN3, H3C4, DHRS1, HAVCR2, TXNRD1, KIF20B, ST7L, CDKN1B, KNTC1, NUAK2, KCTD15, CCDC28B, ALDH2, ZFAND2A, DESI1, TAPBPL, MT1F, GNG7, WLS, OASL, RFX2, UPF1, GARRE1, PCYT2, CD300LB, BCORL1, CD3D, AGAP6, NKG7, FAM117B, CACNA2D3, BIRC5, BOLA2, ASGR1, GBP4, SUSD6, UST, CYB5B, RPL27, CAV1, SETD1B, HELZ2, IL6R, CEP55, RPL8, TNFRSF4, TTPAL, CDC20, PSMB10, ITGA5, TMEM9B, RUBCNL, ASPM, C1orf21, RPL6, MT2A, MPHOSPH10, CCNA1, LTB, RPS20, IL13RA1, AKT1, TCEAL2, KCNK12, IL12RB1, ADRM1, C1QC, JARID2, RXRA, PPM1K, PARP11, CST7, TANC2, SCAF8, C3AR1, MFSD6, NEK2, AKIRIN1, PBX3, HMMR, PCYOX1L, EIF2S3, TAGLN2, HSH2D, XAF1, ACOT9, SHISA5, FOXD4L1, FOXC1, UXT, CFAP36, ACP2, TNFRSF10A, CHI3L1, ESYT2, PLPP3, SLC8B1, RNF31, RIPK3, KPNA2, QTGAL, BANP, TRMO, CTBP2, XRN2, PTGDR2, H2AC13, LTBP3, KLHL22, LY86, ACKR3, RNASE3, CIC, MEF2D, MTF1, PTPN22, ASCL2, FITM1, SLC27A1, CSTF2, CHAF1B, ITGAL, INKA2, TIAM1, EPHA1, IMPA2, KIF15, PPIA, ZNF365, MAP3K7CL, ZNF358, LYRM4, CD302, ACP5, SMDT1, ZNF385A, IDNK, KIAA2013, AP1S2, CFAP68, DBP, SNX30, DEF8, TRIB3, PTPRCAP, RFXANK, SKA1, CAPN2, CDCA5, PRNP, GPRASP2, PI3, IFIH1, PI4K2B, CDK11B, CCL8, NT5E, ABI2, SELENON, RERE, PIWIL4, ARHGAP11B, HAL, EIF5A2, SQLE, NSG1, CNPY3, OCEL1, ZNF671, COMMD4, CHMP4A, CSNK1G1, CMTR1, DUSP22, EIF2AK2, IRF8, RPS9, SLX9, SPOCK2, TMEM220, IL15, PABPC1, SMG9, NDUFV2, SETD6, IGF2BP3, BTF3L4, C1QA, MX1, CEACAM1, TOR1A, PANX2, SETD1A, ERAP2, NAPB, FBLN7, MID2, PAN2, TMEM62, FHL1, COQ8A, SLC75A1, PACSIN2, DNAJB11, CENPO, APOBEC3C, TRIM5, DUSP23, ZKSCAN7, KIF11, FOXO1, NIBAN3, MT1H, SYK, PLEKHG1, KDM4B, EPSTI1, SH2D2A, TMEM191B, PLPPR2, BMAL1, TSPOAP1, IFI27L2, H4C11, MT1X, ACAA2, RMDN1, C6orf47, CRTC1, HSD17B11, RPL3, FAM111A, UBE2C, TSPAN18
Column: Table3.xlsx-DEGs_in_GSE37250-Gene

Genes (298): SFRP2, GCA, VSIG4, EDN1, OGN, NR4A3, INHBA, ECM2, ACADL, LTF, BPIFB1, TPSB2, ESYT3, RGS5, AGBL1, IDO1, KIT, AGTR1, PROK2, KRT4, ITGAM, CD163, EPHA3, CLEC4E, CYP1B1, ORM1, IGK, ABCB1, LILRB4, BMP5, EDNRA, ANPEP, BICC1, TLR1, AKR1C2, CCL21, GFRA1, SULT1B1, HIVEP2, RIPOR2, HBB, HCLS1, ITGBL1, IDH1, TXNRD1, CXCL9, SHMT2, RGS1, NT5E, MEDAG, DSEL, PSAT1, PMEPA1, ADGRF1, TLR4, MALL, DPYSL3, FMN1, ESM1, IFI44L, CTSE, FAM13C, SLC18A2, NPL, DPT, ADGRE2, AKR1C3, CPE, PIEZO2, CHIT1, LUM, PLA2G7, NQO1, MUC21, MFAP2, TALDO1, S100A9, TSHZ2, GXYLT2, PIK3AP1, SGIP1, SLCO4A1, MS4A2, CXCL12, PLK2, ACOXL, C16orf89, GZMA, APBB1IP, BMP6, CHL1, WEE1, NCF4, AREG, S100A12, FPR1, HCK, TM4SF18, RGS13, LTBP2, HMOX1, RHOJ, CPA3, ROBO2, TIMP4, TMIGD3, PDLIM3, CA12, S100A8, ETV5, CR1, APLN, SERPINE2, PITPNC1, SOSTDC1, IGF1, ADAP2, ACP3, COL14A1, NKD1, TCN2, CXCR1, ENPP2, MS4A4A, MYO1F, CCR2, CD1C, TMEM45B, FRAS1, CNTN1, LILRA1, FRZB, CNKSR3, NHERF2, CFD, MXRA5, VCAM1, PGD, FZD7, XAF1, FASN, AFF2, SLAMF8, IL18RAP, SAA2, HDC, BTNL9, HPR, BMP1, MGAM, LILRB1, SAA1, POSTN, APOD, SELL, ITGA2, PHGDH, SFRP4, MSMB, FABP4, CD69, C1orf54, GPR174, SELP, GLDN, PDE1A, ENTREP1, CSF3R, FGFR2, DEFA1B, EGR1, LILRA3, DEPP1, PLXNC1, ADRA1A, HLF, COL15A1, ERAP2, TLR8, SEC14L4, COLEC10, ZNF521, CD14, LILRB2, ACAT2, RNASE2, ITK, TLL1, GGTA1, NLRC4, PDGFD, GLT8D2, LTBP1, ABCA8, SIGLEC10, KCNA3, CHI3L2, F2R, SEMA3D, SYNPO2, MFAP4, PDE4D, FGR, CPB2, SULF1, IL1R2, ABCG2, HLA-DQA2, SPP1, CCR1, TRPC6, ANO1, CCDC80, ELF5, CDON, BPIFA1, CXCR2, PDE7B, CYTH4, MS4A15, FCN3, LRRN4, LGALSL, SLC36A1, MYH10, TMTC1, ZFP36, MNDA, APLNR, TGFB3, PYGL, CCL5, FAT3, MACC1, ANGPTL2, FREM1, CLIC3, TBX3, CD177, MCOLN3, MMP8, OLFM4, STAT4, GBP5, HBA2, SLC7A11, RFTN2, PI3, HPGDS, VNN2, PSD3, PAMR1, VNN1, SAMD4A, TFPI2, HK3, GZMK, HLA-DQA1, PLPPR4, CD180, HAS2, CA2, SIGLEC9, PDE3A, GPC3, WIF1, NREP, ITGAX, BCHE, ANTXR1, AQP9, ACSS2, PI15, FADS1, MPEG1, UACA, HMCN1, GEM, COL6A6, LILRB3, RARRES2, TLR6, LCN2, HLA-DOA, SLC16A6, EYA4, MME, MAOB, SERPINA3, LRRC36, ABCC9, ASPN, C3AR1, RASGRP1, THY1, CCN5, GLT1D1, LYVE1
Column: Table3.xlsx-DEGs_in_GSE117261-Gene

Paper: PMC11306045
